Paper: PMC12826462
Source: Rummagene, which extracts columns of genes from supplementary tables. Genes are given as human symbols even where the study used another organism, and not in the table's order.

Column: pone.0329885.s004.xlsx-qPCR_data-SID
Genes (9): RPS5, RPS17, RPS20, RPS23, RPS19, RPS21, RPS18, RPS24, PSMD1
